Paper: PMC11837588
Gene lists read by software from the paper's tables and supplementary files (Rummagene). Names were converted to human gene symbols, whatever the organism studied; row order is not kept.

Column: 13148_2025_1832_MOESM1_ESM.xlsx-table_S1-Unnamed_7
Genes (5): ATRX, FOXG1, MECP2, NOTCH2NLC, NSD1

Column: 13148_2025_1832_MOESM1_ESM.xlsx-table_S3-Unnamed_2
Genes (7): CHD8, EED, EZH2, FOXP1, MTOR, NSD1, SUZ12

Column: 13148_2025_1832_MOESM1_ESM.xlsx-table_S6-Unnamed_16; 13148_2025_1832_MOESM1_ESM.xlsx-table_S6-Unnamed_17
Genes (26): ACTG1, ADGRL1, APOA5, CLCA1, CMYA5, CRIPTO, GCNT2, GOLGA8J, GPR45, KAT6B, KRT81, LY6H, MAP3K7CL, NBPF12, NCR2, NOM1, NSD1, PRRT1, PRSS36, SERPINB8, SLC35F3, TFG, TMEM210, USP48, ZCCHC2, ZNF678
